Gene lists read by software from the paper's tables and supplementary files (Rummagene). Names were converted to human gene symbols, whatever the organism studied; row order is not kept.

Genes (9): PROM1, KIT, ITGA6, CD24, CD44, KRT19, THY1, AFP, CD34
Column: v1.xml-Table_1-Gene_name

Paper: PMC10560513
